Source: Rummagene, which extracts columns of genes from supplementary tables. Genes are given as human symbols even where the study used another organism, and not in the table's order.

Genes (16): TBX20, TBX3, TBX18, TBX5, TBX2, EOMES, TBX19, TBX4, TBX22, TBX1, TBX21, TBXT, TBR1, TBX15, TBX10, TBX6
Column: fonc-05-00244.nxml--TBX_gene
Caption: more than 17-fold (between 6 and 106 kb), whereas variation in protein length is <**2**  Mutations affecting the open reading frame of TBX genes in breast cancerEOMESTTBR1TBX1TBX2TBX3TBX4TBX5TBX6TBX10TBX15TBX18TBX19TBX20TBX21TBX22SumAverage mut nr/TBX gene

Paper: PMC4625211
